Paper: PMC7786975
Source: Rummagene, which extracts columns of genes from supplementary tables. Genes are given as human symbols even where the study used another organism, and not in the table's order.

Column: 40364_2020_Article_251.nxml--Regulator_s
Caption: acid synthesis (FAS) and impaired TCA cycle and mitochondrial oxidative phosphorylation (OXPHOS). In contrast, M**2**  Roles of different metabolic profiles in macrophage phenotype and function. BMDMs, bone marrow-derived macrophages; MoDMs, human monocyte-derived macrophages; PMs, peritoneal macrophagesiNOSGLUT1glycolysisHK1HKPFKFB3PFK-MGAPDHPKM2PDK1itaconateACLYSuccinateGPR91SREBP-1aFASNFASNOX4glutamineGlutamine
Genes (11): HK1 NOX4 ACLY FAS SLC2A1 SUCNR1 FASN PDK1 PFKFB3 PKM GAPDH
